Paper: PMC9553969
Source: Rummagene, which extracts columns of genes from supplementary tables. Genes are given as human symbols even where the study used another organism, and not in the table's order.

Column: main.nxml--Drug
Caption: BIRC5 (−13.0) < IL2 (−12.5) < SLCO1B (−10.3) < PADI4 (−8.7) < EDNRB (−8.5) (**Table 2**)  Molecular docking affinity score of ginsenoside Rg3 and hub target proteinsDocking Affinity (kcal/mol)BIRC5CA9EDNRBGCGRIL2PADI4SLCO1B
Genes (6): BIRC5, CA9, EDNRB, GCGR, IL2, PADI4

Column: mmc12.xlsx-Sheet_1-correlation_coefficient_p_value
Caption: Multimedia component 12
Genes (7): BIRC5, CA9, EDNRB, GCGR, IL2, PADI4, SLCO1B1

Column: mmc10.xlsx-genemania-network-Organism_H_sapiens
Caption: Multimedia component 10
Genes (38): ADRB1, ADRB2, BIRC5, CA1, CA13, CA9, CTSG, EDN2, EDN3, EDNRB, EVI5, FGA, FGB, FGF4, FGG, GATA1, GCGR, HTR3A, IL2, ITGAX, KCNA5, KIF20A, KLK3, LEF1, MMP12, PADI1, PADI2, PADI3, PADI6, PGR, PLAUR, PLG, PTGFR, SGO1, SLC9A3, STAT3, TNFSF11, WT1

Column: mmc10.xlsx-genemania-network-Unnamed_1
Caption: Multimedia component 10
Genes (39): ADRB1, ADRB2, ATP1A2, BIRC5, CA1, CA9, CTSG, EDN2, EDN3, EDNRB, FGA, FGB, FGF4, FGG, GABRG3, GATA1, GCGR, GPBAR1, HTR3A, IL2, KCNA5, KLK3, MB, MMP12, MMP13, PADI1, PADI3, PADI4, PADI6, PGR, PLAUR, PLG, PTGFR, SGO1, SLC9A3, SLCO1B1, STAT3, TERT, TNFSF11

Column: mmc11.xlsx-Sheet_1-Gene; mmc9.xlsx-Sheet_1-Gene
Caption: Multimedia component 11
Genes (26): ADRB1, ADRB2, ATP1A2, BIRC5, CA1, CA9, CTSG, EDNRB, FGB, FGF4, GABRG3, GCGR, GPBAR1, HTR3A, IL2, KCNA5, KLK3, MB, MMP13, PADI4, PGR, PLG, PTGFR, SLCO1B1, TERT, TNFSF11

Column: mmc5.xlsx-GSE166190-gene_id
Caption: Multimedia component 5
Genes (302): A2M, ABCA13, ACRV1, ADGB, ADRB1, AFF2, AHSP, ANLN, ANO5, ANTXR1, ANTXRL, ANXA3, AOX1, ARFGEF3, ARG1, ARHGEF4, ARSD, ATP1B2, ATP2C2, ATP8B4, ATP9A, AZU1, B4GALT6, BCL2L14, BCL2L15, BEX1, BHLHA15, BMP2, BNC2, BOLL, BPI, C1QA, C1QB, C4BPA, CABP1, CAMP, CAV1, CAV2, CD24, CD300H, CDC25C, CEACAM6, CEACAM8, CEBPE, CERKL, CHIT1, CHRFAM7A, CHRNA5, CHST1, CHST8, CILP2, CITED4, CLDN18, CLEC11A, CLEC18B, CLEC5A, CLTCL1, CMPK2, COL17A1, COL23A1, COL27A1, CRISP2, CRISP3, CRYGN, CTAGE6, CTSE, CTSG, CXCL11, CYYR1, DDX60, DEFA3, DEFA4, DNAH10, DNAH8, DOC2B, DSP, DUSP2, DYNLT5, DZIP1L, E2F8, EBF3, EFHC2, EGR3, ELANE, ELOVL3, EPSTI1, ERG, ETV7, FA2H, FAM47E, FBN1, FBXO43, FSTL3, FZD9, GAL3ST1, GATM, GCOM1, GGT5, GLDC, GLDN, GPR84, GPR87, GREB1, HBM, HBQ1, HBZ, HERC5, HERC6, HES4, HESX1, HEY1, HLA-DQA1, HLA-DQA2, HLA-DRB5, HOXA2, HOXA3, HP, HS3ST5, HSD17B2, HSD17B6, HTRA3, ICA1, IDO1, IFI27, IFI44, IFI44L, IFIT1, IFIT2, IFIT3, IFITM5, IL33R, INAVA, INHBA, IQGAP3, ISG15, ITGA9, JCHAIN, JUP, KCNK5, KCNN1, KIR2DL1, KIR2DS4, KLRC1, KLRF1, KRT1, KRT77, KRTAP16-1, L1TD1, LAMP3, LCN2, LHFPL6, LIF, LOC102724594, LPO, LRGUK, LRRIQ3, LTF, LVRN, LY6E, LYPD8, MED12L, MET, METTL27, MIXL1, MLNR, MMP8, MOV10L1, MPO, MRGPRE, MS4A3, MT2A, MYO16, MYO3B, MYOM2, MYT1L, MYZAP, MZB1, NAV2, NDN, NEBL, NIPAL2, NOSTRIN, NPIPB15, NPR3, NRN1, NXF3, OAS1, OAS2, OAS3, OASL, OLFM4, OLR1, OR52B6, OR52H1, OR6K3, OR6K6, OR6N1, OR6N2, OSTN, OVCH1, PAX8, PCDHGA10, PCDHGB4, PCDHGB5, PCOLCE2, PDE6H, PDPK1, PGLYRP1, PIWIL4, PKMYT1, PLA2G2D, PLA2G2F, PLA2G4C, PLAAT2, PLAU, PLCH1, PLPP3, PPFIA4, PPP1R1A, PPP4R4, PRKAG3, PROM1, PRRT4, PRSS27, PRTN3, PRUNE2, PTGES, PTH2R, PTPRB, PTX3, PXDN, PYGM, RAB13, RAPGEF5, RASAL1, RETN, RGPD2, RIBC2, RNASE3, RNF150, RSAD2, RTP4, S100B, SCD, SCGB3A1, SDC1, SEMA6B, SEPTIN4, SEPTIN5, SERPINA10, SERPINB10, SERPING1, SFRP1, SHC2, SHROOM4, SLAMF8, SLC22A14, SLC22A16, SLC27A2, SLC28A2, SLC28A3, SLC2A14, SLC2A5, SLC5A4, SORCS2, SPATC1, SPATS2L, SPOCD1, SRCIN1, STAB2, STBD1, STOX2, SUCNR1, SYCE3, SYT15, TACSTD2, TANGO2, TARM1, TCN1, TEAD1, TICRR, TMEM144, TMEM158, TMEM191B, TMEM45A, TMEM52B, TMEM92, TMPRSS4, TNFRSF17, TPO, TPST1, TRARG1, TUBB2B, UACA, UPP2, USP17L1, USP17L2, USP18, WDR64, ZNF334, ZNF723, ZNF727

Column: mmc8.xlsx-Sheet_1-Target_gene
Caption: Multimedia component 8
Genes (372): ABCB1, ABCC2, ACP5, ACR, ADA, ADAMTS4, ADK, ADORA1, ADORA2A, ADORA2B, ADORA3, ADRA1A, ADRA2B, ADRB1, ADRB2, ADRB3, AHR, AKR1C3, AKT1, AKT2, ALB, ALDH1A1, ALDH2, ALKBH2, ALKBH3, ALOX15, ALOX5, AMY1A, AMY1B, AMY1C, AMY2A, AMY2B, ANXA1, APH1A, APH1B, AR, ATP1A1, ATP1A2, ATP1A3, ATP1A4, AURKA, B2M, BACE1, BACE2, BAX, BBOX1, BCL2, BCL2L1, BDNF, BGLAP, BIRC5, BMP1, BMP2, BMPR1A, CA1, CA12, CA13, CA14, CA2, CA4, CA6, CA7, CA9, CACNA2D1, CAPN1, CASP3, CASP8, CASP9, CAT, CDH1, CDK1, CES1, CETP, CHEK1, CLCN2, CNR1, CNR2, CSF1R, CTSB, CTSD, CTSG, CTSK, CTSS, CXCR4, CYP19A1, CYP27B1, CYP2D6, CYP3A4, CYP51A1, CYSLTR1, DBH, DGAT1, DHFR, DNMT1, DOK2, DPP4, DPP8, DPP9, DRD1, EDNRB, EGF, EGFR, EGLN1, EGLN2, EGLN3, ENPP1, ESR1, ESR2, EXOC6, F10, F3, F7, FASN, FFAR1, FGA, FGB, FGF1, FGF2, FGF4, FGFR1, FGG, FKBP1A, FUT4, GAA, GABRA1, GABRA2, GABRA3, GABRA4, GABRA5, GABRA6, GABRB1, GABRB2, GABRB3, GABRD, GABRE, GABRG1, GABRG2, GABRG3, GABRP, GABRQ, GBA2, GCGR, GCK, GGH, GLB1, GLI1, GLRA1, GLRA2, GLRA3, GPBAR1, GPI, GRB2, GRIK1, GUCY1A2, HARS1, HBB, HCAR2, HDAC1, HDAC2, HDAC3, HDAC4, HDAC6, HDAC8, HMGCR, HPSE, HRH3, HSD11B1, HSD11B2, HSD3B1, HSD3B2, HSF1, HSP90AA1, HTR1A, HTR1B, HTR1D, HTR1E, HTR1F, HTR2A, HTR2B, HTR2C, HTR3A, HTR4, HTR5A, HTR6, HTR7, ICAM1, IFNG, IGF1R, IKBKB, IL1B, IL2, IL6, IMPDH1, ITGA2B, ITGA5, ITGAL, ITGAV, ITGB1, ITGB2, ITGB3, ITGB5, ITPKC, JUN, KCNA3, KCNA5, KCNH2, KDM5D, KDR, KLK3, KYNU, LCT, LGALS3, LGALS4, LGALS8, LGALS9, LIPC, LOC107987479, LRP2, MAP3K3, MAP3K8, MAPK1, MAPK10, MAPK11, MAPK14, MAPK8, MAPK9, MB, MGAM, MGLL, MGMT, MIF, MKI67, MLNR, MMP13, MMP2, MMP8, MMP9, MT-CYB, MTOR, NCAM1, NCSTN, NEU2, NFKB1, NFKB2, NFKBIA, NMRK1, NOG, NOS2, NPR1, NR1D2, NR3C1, NR3C2, NT5C2, NTRK2, OGFOD1, OGFOD2, OPRD1, OXTR, P2RY12, P3H1, P3H2, P3H3, P4HA1, P4HTM, PADI4, PAM, PARP1, PDE4A, PDE4B, PDE4C, PDE4D, PDE7A, PDE7B, PFKFB3, PGR, PHF3, PHYH, PLD2, PLG, PLOD1, PLOD2, PLOD3, PMVK, PNMT, PNP, POLA1, POLB, PPARA, PPARG, PPM1B, PPP1CC, PPP2CA, PPP2R5A, PRDX5, PREP, PRF1, PRKAA2, PRKAG1, PRKCA, PRKCD, PSEN1, PSEN2, PSENEN, PTAFR, PTGDR, PTGDR2, PTGER1, PTGER2, PTGER3, PTGER4, PTGES, PTGFR, PTGIR, PTGIS, PTPA, PTPN1, RARA, RARB, RARG, RELA, REN, RORC, RUNX2, S1PR1, S1PR3, SCN1A, SERPINC1, SERPIND1, SF3B3, SI, SIGMAR1, SIRT1, SLC10A2, SLC18A3, SLC23A1, SLC33A1, SLC47A1, SLC5A1, SLC5A2, SLC6A2, SLC6A3, SLCO1B1, SLCO1B3, SMAD2, SMO, SNAI1, SOAT1, SP1, SRM, STAT3, TACR2, TBXA2R, TERT, TGFB1, THRA, THRB, TLR9, TMLHE, TNF, TNFRSF11B, TNFSF11, TOP1, TRPV1, TSPO, TST, TYMS, UGCG, VDR, VEGFA, VEGFB, VIM, YARS1
